Paper: PMC11014727 (part 2 of 2)
Gene lists read by software from the paper's tables and supplementary files (Rummagene). Names were converted to human gene symbols, whatever the organism studied; row order is not kept.

Column: elife-89507-fig5-data1.xlsx-Fig5F_qNSC2_upregulated_genes-Unnamed_6
Genes (1411): RYR1, SCGB2B2, SIRPA, MMP28, TSGA10, PHC2, CREG2, FAM217B, ITPKB, AGO2, APLP1, TXNIP, TARS3, BCL2, ZEB2, RETREG1, ENOX1, TMEM165, ENTREP1, GALNT7, CPEB3, SPARCL1, DOCK5, SCARB2, CYREN, CHDH, TFEB, SLCO1A2, THRB, CDS1, CNTNAP4, FCHO1, HPSE2, ATL1, POC1B, NT5C2, ANGPTL4, ABLIM3, SV2B, ST6GALNAC3, CKB, MBNL1, IGSF11, ZBTB44, CAMK2G, SLC1A4, ERBB4, RUNDC3A, KIAA1958, CPNE2, FRMD4B, NTNG2, GALNT13, B4GALNT4, OSBPL9, SLC38A9, MKNK2, PTP4A2, USP47, MTURN, APLF, CAMK1D, ZNF638, ZNF621, EMC2, MET, CDK19, INSR, CADM2, TF, CLK1, CDK6, PI16, MPRIP, NFATC4, DRC8, PTPRD, KIF1A, NFASC, LIMCH1, NKAIN4, SEC14L5, EEIG1, P3H2, ABCG1, ARAP2, MAP2K4, ANK2, NUMA1, ARHGEF2, RPS6KA5, GREB1, ABCA8, LMTK1, ARHGAP22, SHROOM1, RHOBTB3, SHTN1, MTSS2, RNPC3, CNTN1, PCED1B, KIF19, CEP85, YPEL2, MT3, MT-ND2, CERCAM, ZXDC, COL5A3, PPP1R16B, FAM222A, EGLN1, SLC15A2, ACADVL, CST3, TMPRSS5, CYP4F3, HAPLN2, PIK3C2B, SNX29, KDM4C, BAG3, ZDHHC9, CACNB2, CCNH, BRMS1L, RGS11, MT-ND4L, EFHD1, ELOVL7, IPO13, HIP1, ACSBG1, SLC4A8, IL1RAPL1, LRP2, MRPL41, SORCS2, GANC, ZNF706, CFAP299, RAB11FIP4, RSRP1, KLF13, TMC6, RASSF2, TTLL11, C21orf91, PLIN5, MGLL, TOM1L2, CREBRF, PSME4, BNIP3L, SLC27A1, KIF16B, ADCY3, SECISBP2L, VPS13D, TCF12, DCUN1D1, TRIM8, MYLIP, DCHS2, KLKB1, ELOVL1, STOX1, SPPL2B, ROGDI, VWA1, AGTPBP1, SLC7A14, AP1S2, DPYSL5, FAM13C, PTGES3, GABRG1, CNP, DTNA, FGFR2, CDIP1, B3GAT1, C3, FAM221A, RAPGEF5, MYO18A, NTM, FMN2, MOG, TYRO3, TMEM259, CPAMD8, RELN, TESK2, SHROOM4, KCNH8, MAPK8IP3, AHNAK, LIMK2, SPNS2, TMEM98, ATP1A2, ZDHHC14, EPHA4, WWOX, MAST3, NOL4L, TJAP1, EFR3B, PLPP1, FAM171A1, HSF4, ACSL1, ACOT11, EML6, SIK3, TSPYL1, NDRG4, DST, LRRC1, PHLPP1, SRCIN1, HTRA1, ITGB4, KIAA1755, RNF217, ZNF708, BDH1, SLC20A2, LUC7L3, PTMA, DIPK1A, SRRM1, PTGDS, FBN1, SLC39A12, SEPTIN8, EPB41L2, CA8, RAB30, S100A13, EYA2, TMT1A, DHFR, HSPA1B, PPP2R2A, KIF6, WDFY2, FUT8, NPC1, MMAB, SAMD4B, WNK1, ERMP1, PGCKA1, PPM1B, KIRREL3, HEPACAM, JAKMIP3, LDLRAD4, LAMA2, C2orf92, ABHD12, PTPRK, RASL12, TMEM63A, GRIN1, KIFC2, JAM3, NASP, ERMN, ENPP6, MAP1A, RASSF4, ARID4B, CLIP4, RNF144A, TRMT1L, GRAMD2B, FAM107B, MAP4K5, DENND11, PRIMA1, NEBL, GPR37L1, TECPR2, PICALM, MROH8, PEBP1, TMCC2, NR6A1, GJA1, LPAR1, NDUFA10, TTYH2, MYO15B, PTK2, LAMP2, GAPDH, DYNLL1, FASN, KLHL2, PLPP4, MT1E, PPP4R4, DNM2, ZNF536, PLAAT3, PLCB1, CYRIB, NFKBIZ, GPR37, MYH14, ADARB2, TMEM106B, KAT2B, BTBD3, UBAP1L, ADAMTS18, FGD6, TMTC2, KANTR, RYR3, TJP1, MAP3K3, PLEKHG3, DYNC1I1, KLHL32, ME1, UBE2Z, SNED1, SLC13A3, EFNA5, HMGN3, ASRGL1, ITCH, KNOP1, ARPP19, SIRT2, DPYSL2, NKAIN2, MT1M, PXK, ZDHHC20, ANAPC16, ZNF652, NIPAL3, CDH20, MFSD6, ACSL4, STXBP5L, AGAP3, CPM, ACSS1, CTNNA3, PLPP2, OMG, ART3, CPEB1, TSEN15, RHOU, MGAT4A, ANKIB1, ZNF146, FAIM2, TTL, CTTNBP2, SLC38A1, PDGFA, RCAN2, MAGI2, ETNPPL, TPCN1, TBC1D12, GRID1, LANCL1, FOXO3, TMEM151A, MRAS, WDR20, ERBIN, EML2, SNTA1, DOCK4, SPOCK1, C2CD2, MPHOSPH8, TRIM62, PLEKHA2, SLC5A11, NALCN, PTPN11, ALCAM, HSP90AA1, DACT3, ECPAS, TENM3, CAMK2A, LRRC8B, PRNP, KAT2A, QDPR, ABHD17A, AMD1, ENDOD1, IDS, HCN2, SRRM2, MAPK4, LMNTD1, AGMO, SLC25A33, PCDH9, NDE1, HEY2, PLEKHA6, BACE1, JAZF1, SEPTIN4, MATN2, RALGPS1, PLCL1, TENM2, SNAP25, PLPPR1, CD82, DLG1, NPTXR, HAGH, PEBP4, PRKACB, HSD17B4, WNK2, ENPP2, MAP7, AGFG2, REPS2, SNX19, ANKH, HS3ST5, MTCH2, KCNJ2, FRMPD4, MARCKSL1, SLC25A29, SSH2, RECK, CDK17, HSPB1, ARHGEF7, SIDT2, MCF2L2, BCR, WIF1, FRMD5, SEMA4D, PLEKHM3, CHADL, CDH23, THY1, PRPF38B, PIP4K2A, TACC1, CREB3L2, NDUFS7, SLC12A2, KBTBD11, PHYHIP, DNMT3A, CCDC59, PDZRN4, TMEM132C, BORCS5, CTDSPL, PRDX6, RANBP3L, FEZ1, PTH1R, NWD1, P4HA1, ENOX2, UBE2E2, PPFIBP1, ENO1, MAN2A2, FAM124A, SLC48A1, ABHD17B, PAIP2B, PLEC, NRF1, ITPK1, TNRC6C, DNAJC6, PBXIP1, CYRIA, ALKBH5, RDX, SLC2A1, LYVE1, MTMR10, HPN, CDH19, PRKCQ, NCOR2, GALNT15, CD22, TPD52, ADM, PCSK6, FNIP2, PDK4, MAPT, BCKDHB, ZKSCAN1, MT-ATP6, EPS15L1, CCDC92, PNPLA7, APBB2, SYT9, DIPK2B, ALDH1A1, CYP4F12, OLIG1, POLD3, CNTNAP3, CXXC5, SGK3, SPOCK3, TRPM6, TRIM2, GRM3, KIAA0930, ARSB, NAIP, PPP2R3A, DAPK2, SLC17A7, RNF13, KLHL3, SLCO3A1, FKBP8, HBS1L, MT-CYB, SH3GLB2, BNC2, HSPB8, ZNF273, NT5DC1, GNAI1, OSBP2, TRIP11, MT-ND5, UGT8, PRKAR2A, SDC4, RGCC, MT-ND3, SH3D19, ALDH2, CPPED1, APBB1, PDE1C, RICTOR, CDK18, LUC7L2, AEBP1, GAN, ACACB, ADAM12, ZNF483, CD47, MFSD11, PPP1R1B, MT2A, CBFB, STMN4, CRYBG3, ST6GAL1, CNTN2, NLK, SELENOP, TSC22D4, AK9, DDX5, PDE7A, HHIP, KCNK1, GAL3ST1, IWS1, INSYN2B, MYO6, COL4A5, SNX30, PFKL, HID1, VXN, PALM, MKRN3, SLC1A2, SAMD12, CREB5, ZDHHC11, CRYL1, CSRP1, SVIP, ACYP2, ARIH2, HIF3A, DUSP16, ENSA, SYNE1, FGF1, ACSS2, TRPM3, DUT, SLC25A18, NCKAP5, SYNGR2, IRF2, VSIR, SEM1, PHYHD1, PLXND1, COL21A1, ABCA6, CLEC16A, SAMHD1, NADSYN1, CACHD1, PGBD5, STXBP3, OSBPL1A, FXYD1, ENPP4, RPS6KA2, COLGALT2, FAM178B, PGK1, RNASE1, CHST6, MRO, NKX6-2, BSDC1, SESN1, PDE4DIP, CBX7, MYLK, PLXNB1, RNF125, CHKA, TTLL7, ATP1B2, SVEP1, RBBP6, AKIRIN1, ELOVL5, PLEKHH1, MERTK, HAVCR2, ADIPOR2, PER1, SEPTIN7, LARP6, GUK1, CADM4, GAREM1, FLRT2, NIN, RASGRF2, PDE8A, TMTC4, ADAM19, MEGF9, FOLH1, EPHA6, PLOD2, KATNAL2, PCBP4, C12orf76, CLCA4, PDE4B, LAMA1, ARFGEF3, CHORDC1, OPALIN, GALNT6, TEF, GOLM2, MAPRE2, MAP4K4, CARNS1, SPTBN1, ARFGAP1, FDFT1, TBXAS1, EPB41L1, LGI4, PROX1, PKP4, PDE6B, PPP1R12B, SLC6A8, TTN, OLFM1, DKK3, GREM1, AIFM3, TMEM235, PDZRN3, CNDP1, IRAG1, ELMO1, AK5, CPNE6, PHLDB1, SOBP, TLE4, GRIN2C, PTBP2, NSMF, KBTBD12, NCAM1, PFKFB2, RASGRF1, GMPR, MCF2L, CCSAP, LGI1, KREMEN1, APC2, SEC14L1, KCNMB4, ZCCHC24, SH3BP4, NRXN3, TPPP, TGFBR3, ARHGAP26, ELF2, KCNA2, HECW2, TOGARAM2, PDE7B, CA2, EPS15, YPEL3, KLHDC1, ST3GAL5, LHPP, CPD, VSTM2B, OTUD7B, PKM, LRP4, SMTN, ZFYVE28, PLLP, DPP10, PAPLN, CAMK2B, PRR5L, MVB12B, ANKRD44, GPR75-ASB3, FAM107A, CHURC1-FNTB, NAPEPLD, PBX3, PPP1R3E, HERC3, AMOTL2, CMTM4, RASAL1, CCP110, ADCY2, ZNF280D, LRRC63, BBS2, PCDH7, GCLC, ELAPOR2, RNF170, EVI5L, ALDH1L1, HIP1R, CIRBP, SLC7A2, KIAA0319, KIAA0232, LITAF, NOL3, CYSTM1, IGFBP5, ZBED5, HS3ST4, PALM2AKAP2, SLC44A1, GIT1, INSIG1, DOCK3, BRD10, STOM, COL16A1, RGL3, HNRNPU, DSCAML1, MGAT5, ACSL3, CAPS2, L3MBTL4, SNCA, BBX, SASH1, KCNIP3, NRBP2, TMEM232, HSPA2, FCHSD2, THRA, MYO9B, NCOA7, CAB39L, STARD3, IQCJ-SCHIP1, SSBP3, MINK1, FOXN2, BCL2L1, ADAMTS17, TNR, ATG13, NUCKS1, LLGL2, MAGEC3, ATP8A1, PREX2, RIPOR2, PER3, AGRN, DICER1, STXBP5, KCNJ10, MOB3B, FMNL2, BCAT2, DLC1, BRINP1, NCAN, PIAS4, SPTLC2, PDK1, LDLRAP1, TERF2IP, MITF, ERRFI1, NECTIN1, DIP2C, CYP27A1, SLC6A15, SERPINI2, LSS, GAS7, PSD2, ZNF281, PREX1, SLC39A11, EYA1, BCAR3, KCNN3, APCDD1, GSN, GLUL, INF2, KIF13A, OLFM2, LPGAT1, USP34, ACTN4, CYB5B, EGLN3, MTMR2, SYNPO2, IL17RB, DENND4A, SNRNP70, PPP2CB, ALK, GNA14, DOCK9, IRF2BP2, ATG4C, TGFA, HLF, PRKCB, RYBP, DDIT4, OSBPL11, FAP, SNORC, TMEM59, PRUNE2, EMX2, HHATL, ZFAND5, PARN, NFIC, FADS1, FGF2, MYH9, TP53TG5, PSEN1, ANXA4, OTUD7A, NR3C1, TSC22D3, SMARCD2, MAL, SEMA4B, FBXO21, KLK6, SORT1, CYP2J2, STARD13, KIZ, CAMTA1, PIR, HDAC11, PPP1R21, FARP2, SOX9, IZUMO4, ADORA1, GNG7, STXBP6, EPN2, NECAB1, TTC7A, GNAO1, MT1G, POLR2F, ELAVL3, GREB1L, ARHGAP23, CAMK2N1, SLC38A2, SCD5, CLMN, STEAP1B, UNC79, RALGDS, PLEKHA7, PPP1R14A, IGSF8, TPRN, UBL3, ZNF98, PYGB, PLA2G4C, VEGFA, LENG8, BCAR1, ZBTB38, LCNL1, DNAH9, PDXK, AMY2B, KLF9, MYBPC1, RAP1GDS1, ZC3H13, PPFIBP2, NFIX, SLC24A2, TRA2A, CUEDC1, CDKN1C, RHOBTB1, ITGA2, CALM1, ESYT2, CES4A, SLC14A1, MXI1, BCAS3, KLHL24, JADE2, SPARC, FKBP5, ANKRD18A, TECR, SH3KBP1, CD55, RAP1A, UBE2R2, MEGF10, C1orf198, RAB40B, EPHX1, FRYL, CRTC3, LGR5, CRADD, HACD2, GFRA1, ANAPC5, COL18A1, GRIA4, DYM, NUAK1, RAB11B, USH1C, MICAL3, TEX2, AMPD3, KDM6A, LRRC8A, GPR155, TSPAN15, ZER1, PAMR1, MBNL2, ZC3H6, PRKCZ, AFF1, FANCL, ABCA2, PDE1A, FBXO32, STPG2, PIEZO2, MT1X, CLASP2, SH3TC2, LINGO1, ANK3, YWHAG, TMEM184B, TMCC3, SCARB1, FLNB, METRN, PHACTR3, GPM6B, DIP2B, SEMA3B, C10orf90, BEST1, NCAM2, ZSWIM6, PWWP2A, CSNK1E, ATP1B1, YWHAB, ATP11A, ABI3BP, GPR137C, PRR18, EYA4, ZBTB7A, KCNAB1, TMEM144, CPOX, NDRG2, NEO1, SUN2, SGMS1, RHPN1, MTMR7, NAV1, NME9, SLC18B1, PLS3, DDX17, RANGAP1, MYRIP, UBE4B, ANLN, FTH1, CFAP70, JARID2, RASGRP3, CACNA2D3, ZCCHC2, SYNM, BNIP3, TMBIM1, WFS1, DEPTOR, NUDT3, TRPC4AP, PPARA, ST18, LIPE, ANO4, ANKRD28, RFX2, ATP2B1, CCDC122, MAPRE3, DNM3, DGKG, TKT, ANP32A, SYNJ2, CLDND1, RHOQ, RYR2, CACNA2D1, LIPA, MAG, CDC42BPA, CDH26, VRK2, ZNRF3, NR1D2, APOD, ASPA, ADRA1A, PLD1, FBXO2, GPI, LDB3, RHOB, TPD52L1, FAM162A, FA2H, NPL, FOXO1, MT-ND4, BIN1, MKLN1, NINJ2, BTBD8, ACER3, OSTF1, LANCL2, TSLIG1, GRINA, CCDC88A, MGAT3, CLASRP, TMC7, CEP350, ACVR1C, IQCK, CPQ, KLF15, PTPRJ, TOB2, MT-CO3, DAAM2, PPP2R2C, AQP1, S100PBP, TMEM64, ACAP3, PSAT1, PLP1, PDE3B, SESTD1, ZIC1, CELSR2, MTERF1, CD38, SLC31A2, S100B, HSPA1A, GLDN, ARAP1, GSE1, AKAP8L, PPP2R5A, SCD, DIXDC1, CERS4, KANK1, HSPA12A, MT-CO1, AGBL1, DNHD1, SERPINI1, RERG, SORL1, MICALL2, NDRG1, FRK, ACADSB, SOX10, KCNIP4, RBPJ, WIPF1, NCDN, AJAP1, AOAH, LMF1, DPYD, LPIN1, ADCY8, MT-CO2, ARHGEF37, BSG, SLAIN1, KIAA1671, PDE4D, ADCY5, MDGA2, LGI3, GPT2, TAFA4, CALN1, AGPAT4, ZNF208, ZNF248, CDC42EP4, PCGF5, MYO5C, LRMDA, PURA, PEX5L, ANKDD1A, SLC22A23, PCBP3, KCNJ3, ZBTB16, PFKFB3, COL9A2, MAP3K5, ATP9A, PACS2, CNDP2, ASPH, CTIF, KCTD13, CEP85L, TCP11L2, RBMS3, ECE1, IQGAP1, SLC45A3, ENHO, CCND3, ZMAT1, MID1IP1, ADSS2, NLGN3, RNF182, FGFR3, INPP4B, SYT11, RTN4, DUSP10, SH3GL3, ABHD6, TRAK1, PLEKHA1, ARRB1, COBL, ATG7, ADD3, SDCCAG8, DOCK1, ASPNAT, CSGALNACT1, TRIM59, FBXO7, MBP, PFKP, ARHGEF4, FGD4, CNKSR3, TRAPPC10, CRB2, RBL2, PRKX, LGR4, RILPL1, GAB1, MAPK8IP1, NTRK2, MYRF, CHRM5, ADIRF, BOK, KIF13B, SELENOW, HIPK2, PABPN1, AGT, CRYAB, NXPE3, MYO1D, KCTD8, ENOSF1, RNF220, MT-ND1, FAAH, RAPGEF3, IFITM3, EMP1, PPP4R2, DTNB, TIAM1, TNS2, ACTB, ARHGAP24, TULP4, DHCR24, NHERF1, HILPDA, P2RX7, AFMID, RUNX1, C9orf85, IL6ST, SNX9, KCNE4, TIMM23B, MAN2A1, MAP7D1, MOBP, SYTL4, DRC11, PPM1H, RLF, BCAS1, VEZF1, AGAP1, SYNDIG1, CYTH1, KLHL4, ZDHHC11B, NUPR1, TUBB4A, USP54, FNBP1, TSHZ2, MTCH1, SLC24A4, SGK1, BHLHE40, TMEFF2, ABLIM1, CPEB2, PNISR, CABLES1, MAT2A, DYSF, EXOC6B, LZTS2, RBPMS, GALNT18, EMC10, ARHGAP1, GLTP, WWC1, DOCK10, GRK3, TMOD2, RTKN, WBP2, ZNF365, RHBDL3, CDKL1, USP31, PLEKHB1, AMER2, ERBB3, GPRC5B, ST3GAL4, SREBF1, JUND, SLC22A15, SH3PXD2A, GATM, CYLD, FBXL5, PMP22, OAF, UNC5C, ASTN2, MPP2, ABR, TRHDE, JAKMIP1, CEP97, RIN2, HTATIP2, CPEB4, RFTN2, SOX8, MTUS1, UNC5B, ATP10B, BHLHE41, PADI2, NACC2, EIF3E, ZNF451, TALDO1, FAXDC2, DNAJB2, EDIL3, MYO1E, ADAMTSL3, GXYLT2, TTYH1, SGCD, SLC25A13

Column: elife-89507-fig5-data1.xlsx-Fig5F_qNSC2_downregulated_genes-Unnamed_6
Genes (1273): LARS2, GRM5, UPF3A, CARS1, CWC27, KALRN, HMGN1, NADK2, TCF7L1, DDAH1, TENM4, PHYHIPL, IPO9, PARD3B, SCAI, CMIP, TMEM163, TACC2, TBC1D9, SQSTM1, CENPP, RPLP0, SNRPN, RPS18, POU3F2, APLP2, LRFN2, KMT2E, ABHD3, LDB2, SMAD1, ACSS3, CATSPERB, ANKRD11, MAP3K13, MRTFB, SETBP1, UGP2, CEP83, CBX5, GRIA1, RPLP2, SNX7, ATP6V1C1, NOX4, FGF13, PLAGL1, COL5A2, KDM1A, SCN3A, ATP2B4, ARHGAP42, SOS1, LPIN2, TNRC18, HUWE1, DACH2, RBFOX2, ST3GAL2, SNX8, BMPR1A, LRRC17, RIPOR3, RPL32, NELL2, COL4A1, RPL37, ST8SIA4, SLC16A12, MALRD1, TMSB10, SIPA1L3, CNR1, ARPP21, MARK1, TET1, TPR, AFF2, ST6GAL2, LIMD1, RFC3, SNTG2, TTC3, SORBS1, TIAM2, TTC28, CAMK4, ARL4C, DOP1A, RNFT2, SENP7, CA12, SNTB1, FBXO16, MDFIC, CHL1, HS6ST3, GNPTAB, CA3, MRTFA, LMO2, BCL9, CDKAL1, TLN2, BTBD9, SLF1, ACADL, SEMA6A, CANX, EDNRA, FASTKD2, HFM1, FRY, HIC2, SMS, TMEM132D, UBE2E3, SPIRE1, GPATCH2, TTC1, ZSCAN18, GBE1, MFHAS1, ARK2C, CA13, FOCAD, NOS1AP, SNCAIP, RENBP, CNTN5, SRRM4, COL11A1, E2F5, RPS23, SULF1, HS2ST1, PPM1E, CLEC2D, DPY19L1, NME7, DCC, AGPAT5, ENAH, WDR47, DLGAP4, RPS8, VPS13B, SMYD3, ZMYM4, KAT6B, LPP, MCUB, VPS50, VAT1L, DIAPH2, RASGRP1, SMARCC1, UNC80, CHLSN, POU6F2, SIPA1L2, NFIA, ZNF711, ROCK2, CRISPLD1, STXBP4, NBDY, KIAA0825, NEGR1, BTBD10, TNFRSF19, ITGA6, RMND1, MFGE8, LRPPRC, RPL13, OSTM1, TBL1XR1, KATNAL1, CELSR1, ATF7IP, MLLT3, MAGI3, ADAMTS3, SLC4A4, NNAT, ARB2A, CCDC80, RFX3, KIAA1549, RPL11, TUBA1A, PCNX2, GRIK1, PAM, TP53, MIPOL1, SSBP2, NAMPT, CCDC175, FANCC, NACA, DTWD1, GLYATL2, DHX36, SLC7A11, FAU, KLHL13, NALF1, SLC10A7, PDIA5, NUP93, TSPAN18, EXT1, HS6ST2, KLHL22, TANC2, PTAR1, NMD3, NHS, MAPKAP1, SMG7, CHN1, SLIT2, CRY1, DOK6, ARSG, TLK1, DBI, CD44, PLXNC1, RANBP9, GLCCI1, PIBF1, HES4, SH3GL2, PELI2, RAD51B, RPS10, RGS22, RPRD2, CFAP61, NR2F1, TOX, WARS2, ARHGEF10L, RFX4, ZCCHC7, TRIM9, NOL4, CLMB, NREP, AP2B1, NCOA3, KCNH7, SLC35G2, ZEB1, FER, AKAP10, ATP10D, ITPR2, TC2N, FGF12, WNT5B, BCHE, STON2, DGKH, GNAI3, ANO6, TLE3, DLEU7, NELL1, CTSA, GPC6, KIRREL1, MEST, ANKFN1, OLA1, KCTD1, PIP5K1A, KLHDC4, TEX10, SLC39A10, HDX, PTPN12, IL7, GPR137B, TMEM67, NHSL1, EXOC4, NXN, PPP1R1C, EEPD1, RPL3, EXOC6, HNRNPH1, ATF7IP2, AR, HELB, ST8SIA1, EPHA3, SLC4A10, KDM5B, CNOT4, PTCHD1, MBD2, DENND5B, ANKRD36C, PBX1, SEPTIN11, SH3RF3, SMARCAD1, WDR17, GUCY1A2, HMGCS1, DMXL2, CNKSR2, SLC24A3, TNPO3, EFEMP1, CHST11, NOVA1, SEMA6D, MEGF11, MMP16, PACS1, FRMD4A, LYRM4, SHROOM3, NBPF1, RABGAP1L, THUMPD2, MAP9, COLEC12, PUS10, PTPRM, TBC1D4, PTGFRN, OGT, GFM1, TAF1B, DPF3, KCND2, ADD2, PDPN, PDE9A, SYN3, HYDIN, PLPPR5, CA10, ATP8B1, ZNF337, MDM2, VCL, DNAH14, GPCPD1, STAC, RAB3GAP2, F3, UBE2Q2, ZFYVE26, BRAF, EFL1, OPHN1, ENKUR, ASAP1, TTC7B, IARS1, WTAP, MSH2, PTPRA, RGS17, UBE2E1, RIMKLB, NRDC, FAM3C, MCTP1, MYO10, BMPR2, MGA, CSMD2, CTNND1, CARMIL1, GLIS3, RPS6, MTF2, SCFD2, LDLRAD3, SUPT3H, DPP6, TUBB2B, RUFY3, PLXNA4, GALNT17, RPS3A, GHR, CADPS, ASCC3, GLRA2, TAFA1, CEPT1, CRMP1, CCDC88C, SDC3, SYBU, RGMA, TLE1, PCNX1, CTBP2, NBPF15, GMDS, NBEAL1, DNMBP, STAG1, AFF3, RPS14, PRELID2, AKAP12, GBF1, FRAS1, ST7, SORBS2, RNF19A, RPS4X, APBA2, RIMBP2, RAPH1, KCNB2, COL9A1, FSTL5, CERS6, RBMX, GOLM1, SLC25A12, SMC5, CTNNA2, CACNA1E, SNX13, PID1, CSTPP1, PPIP5K1, SLC43A2, SLC16A6, RPL28, JAM2, ARHGAP12, CROT, EFCAB7, TVP23A, CREB1, MMP14, HEATR1, PCNX4, CPE, FAT4, EIF3H, FAM222B, STK38L, AHCYL1, DNAJC10, DZIP3, CEP89, CDH10, GALNTL6, HAPLN1, LRBA, PAXBP1, PBX4, ZNF83, LRRTM3, ACTR3B, ZSCAN30, NARS2, GABRG3, CACNA1A, WDR73, TOP6BL, BMP7, CDK14, CELF2, ASXL3, METAP1D, ADAMTSL1, ZNF608, MMS22L, RPS6KC1, RANBP10, ELOVL2, ZFY, MPHOSPH6, HECW1, GJC1, STRBP, ULK4, ACBD6, RPL23, TRIM22, NUS1, PPP2R2B, PUM2, EIF2AK2, RAPGEF1, SORCS1, HSPA4L, CDH6, FAM13A, RPL26, NR2F2, MAST4, SLIT3, CCND2, RGMB, NFIL3, ANKRD17, SGPL1, TAOK3, COL4A6, RASAL2, FOXN3, VWC2, STK33, RALYL, MAST2, UTRN, PARD6G, NLGN4Y, PHF21B, LUZP2, ELP4, TFRC, UMAD1, ASTN1, ELAPOR1, BEND7, LRRC49, GNB1, DACH1, TSC22D1, EHBP1, NUP160, REV3L, PXDN, LRFN5, ZFP36L2, YBX1, GNG4, ZNF521, HSPA5, IRAK3, ARHGEF9, CLMP, SOX5, ANOS1, CNOT1, DNAH6, MICU1, ILDR2, SKIC3, NSF, JAK2, OXSR1, IQGAP2, ST6GALNAC5, NSMCE1, ERICH1, RALGPS2, NBEA, PRKAA2, SGSM2, MEIS2, PHF20, APBA1, RASGEF1B, RAB8B, ADGRL3, LINGO2, RNF150, TP53BP1, WNK3, PLEKHG1, COL4A2, PDLIM3, HSP90B1, CD63, XRCC5, ESRRG, SMG6, UGGT2, RALGAPA1, CBLB, CSRNP3, METTL15, MAP2, RGS12, LRGUK, RAB7A, YAP1, CAMK2D, NPNT, ME3, CNTN3, SORCS3, PRDM16, HIVEP2, ZNF804A, DSCAM, XYLT1, PIK3CB, CCDC93, ZFPM2, CSMD1, GABRB1, ZNF462, MYO16, ERC1, PHF21A, DNER, AP3B2, HMGXB3, NMNAT2, DOCK7, GPR156, CCDC148, TCF4, SPRED2, ZBTB20, ARL15, GRB14, ADGRB3, PTPRZ1, DDX60, KANSL1, FRMD3, SEZ6L, BMPR1B, LRRC37A2, YBX3, TAFA2, HIBCH, NTNG1, EVC2, TBC1D19, ARHGEF3, VIM, ZDBF2, FSTL1, FRA10AC1, RPS24, MPPED2, RCOR1, ARHGEF12, PTPN14, EZR, CNTLN, CNN3, FGFR1, UNK, SCAF8, SIAH1, AVL9, TRIM36, RPS5, DZIP1, EPHA5, FBXL2, CMSS1, GALNT11, ANXA2, FKTN, IL17RD, PSMG2, TNC, EXOC7, RPL36, LRIG1, CRLS1, AGBL4, PIGF, BACH2, PPFIA2, CUX2, ARFGEF1, LHFPL6, CHD9, JMJD1C, PHF14, PHTF1, PTPRG, SLC4A7, FOXJ3, B2M, GPM6A, SCN2A, CPNE8, FTL, TMEM131, GRK5, RGS7, UBASH3B, EPB41L4A, GLMN, AHCYL2, MYT1L, FIGN, TSTD2, FNDC3A, MTHFD1L, GRIN2A, CMKLR2, MAP3K14, KIAA1549L, LRP8, FARP1, NCALD, SPAG16, TBC1D32, PTN, PKN2, STIM2, SOX11, NSD3, EGFR, BRINP3, NF1, MED13L, LHFPL3, ZMIZ1, SOX6, TOP3A, ARNT2, GLI2, RPL5, GRIK2, ID4, CALD1, TMEM178B, SPIDR, JAKMIP2, USP24, MYH10, ITGA9, PIAS2, PIKFYVE, ANKRD30BL, WDR12, DLG5, ATF3, BCAN, ARHGAP28, CACNA1C, IGDCC4, SNX32, EEA1, VPS36, FBXO11, KLHL23, DCLK2, CACNG4, SBF2, CCDC6, CNTNAP3B, KLHL7, TUSC3, SLC2A3, MFSD1, RPL13A, GRID2, PUM1, TMEM158, NLGN1, SCFD1, FOXG1, RGS6, NPAS3, SAE1, CSMD3, CRACD, TEX9, PPP1R12A, XPO1, EEF1A1, MAP3K20, RPL24, ZNF33B, EPS8, FNDC3B, PAWR, MOK, LPCAT1, PAG1, HES1, STMP1, CLHC1, GRIP1, H3-3B, RGS7BP, PMP2, DNAAF4, MAGED1, LRRN2, IFNAR1, ABCA1, TSPAN11, CSGALNACT2, RPL14, SLC8A1, MPZL1, ETV6, KCNJ6, HNRNPR, VEPH1, PRTG, MDK, KCNIP1, JAG1, RREB1, ACVR2A, DIPK2A, ADAMTS12, ACTN2, RALGAPA2, VAV2, CFDP1, DDX10, KCTD16, HUNK, UST, EDRF1, SLC3A2, NOTCH2, ABCC4, SCN1A, CEP162, MYO3A, NEDD9, TOX3, CPT1A, DYRK1A, ELP3, DENND1B, PJA2, ZNF44, STMN2, PLCE1, IMMP2L, PRIM2, PARP8, EEFSEC, CACNB4, CCSER1, AVIL, NIBAN1, VEZT, NLRC5, MTHFD2L, ELAVL2, CCBE1, LTBP1, PRSS12, BACH1, USP6NL, SVIL, TEAD1, HOPX, FARS2, SNTG1, RNF111, PLSCR1, DNAJC24, TFCP2, GPR161, MTREX, GULP1, ZNF385D, KLHL25, INTU, MCC, GNG12, ADAM17, TPST1, RPL35, DGKB, ADGRL2, ARX, CLIP1, FAM135A, MSRA, KCNQ2, NAV3, UBR5, TTC39C, YEATS2, RPS12, RPS2, TRERF1, RPL7A, SRBD1, ANKRD6, AUTS2, MAP6, MAML2, FABP5, GPR173, RFX7, CHIC2, SLC16A9, ABCC9, IGF2BP3, N4BP2, DCX, XPR1, LRP1B, TMEM196, PHKB, BBS9, ZSCAN23, ARRDC3, KAZN, SGCZ, CDIN1, SCN9A, BASP1, CDH2, PDGFD, KCNT2, SLC25A21, FAM20C, ACTN1, NLGN4X, ARFGEF2, LRRC4C, DGKI, RAB31, SLCO5A1, TRIO, RPL37A, WWTR1, MN1, LCLAT1, ZNF814, GNA12, CSPP1, FNBP1L, MID1, PACSIN2, ARHGEF6, EZH2, SMIM8, PTPRT, PYGO1, MLLT10, CAMSAP2, GSTCD, DDB2, CHI3L1, FAR2, ARL17A, GRAMD1B, DNM1, SYNE2, WASHC4, PLCB4, CLCN3, TTC27, ROBO2, ATXN7L1, IL33, PRRC2B, SULF2, SEC11A, IGF2R, RPL19, PHACTR1, TMEM164, FGGY, PTPRO, PTPN13, RPS19, DYNC2H1, RIMS1, NSD2, KCNK2, RPL34, FHOD3, ANKRD36B, PCDH11X, SPRING1, DHX34, LIN7A, SH3BGRL, PLEKHG4B, CEBPD, PROS1, SUSD1, SLIT1, PGAP1, RFTN1, SEMA5B, IGSF3, ELAVL4, NEDD4L, OPCML, CEP112, RNGTT, EPC2, HLTF, LRRN3, TIMP3, FSD1L, FUS, CREM, HMGB1, GAD1, CSNK1G3, CCDC77, MAPK8, RPS6KA6, NEK6, MAPK1IP1L, SHISA9, EIPR1, MTMR3, KIF21A, ZNF407, ESF1, RANBP17, C11orf58, MGAT4C, LAMC1, XKR6, UNC5D, ARL8B, DLGAP1, C1RL, ETV1, NETO2, CLCN6, PARP14, RIGI, SLC38A6, CCDC171, BABAM2, EPC1, ARMC9, LYST, ST8SIA2, EML4, OSBPL6, ZDHHC21, IFT56, XRRA1, CLCN5, LINS1, DDIT3, NFIB, EXTL2, BICD1, APC, ADK, ADCY6, LRP1, ZHX2, ADGRV1, CLVS2, FUT9, GNG2, B3GALT5, MAP1B, PARP11, CECR2, ICA1, FKBP10, EIF4G3, KIF26B, STK3, CDH8, C2CD5, RPL10A, PACRG, FBXW7, SMARCA1, SAT2, AP2A2, RPL6, PTPRS, RPL8, SPRY2, DOK5, MCU, SOX2, LRRN1, PEX14, TUT4, MEIS3, VWC2L, MYEF2, GABRB3, CC2D2A, RACK1, CNGA3, CDH13, KLF12, PDE3A, ATXN10, ALDH1A2, TMEM108, HNRNPC, ADAM23, YPEL1, RARS2, CD2AP, NKAIN3, DHRSX, PRKD1, TFPI, PALLD, SLC9B2, SRGAP2B, EIF2A, LDAH, GRIN2B, GAP43, AKAP13, TRIM24, HTT, RARS1, SESN3, RAI14, GSK3B, NEDD4, F2R, MBD5, DOCK11, COA1, TBC1D1, LGALS3, CYYR1, KLHDC8A, SDK1, EVL, SEL1L3, RPS15, PKNOX2, RPL41, RPS4Y1, PRKG1, VCAN, HDAC9, IFI16, UBE3D, GOLIM4, UBE2H, PTPRN2, PDSS2, HSD17B12, PTPRE, HECTD2, RPS27A, SNX10, IDH1, DDX60L, DPY19L2, MAST1, DAB1, WARS1, LRRTM4, ABCC1, CD276, NRXN1, LRCH1, NEXMIF, DIAPH3, FRMPD3, TMEM182, CCDC57, MRC2, SPATS2, ZDHHC15, CDYL, RHOJ, PAK3, CBL, MNAT1, AMOTL1, DIAPH1, PRAG1, GLDC, EPB41L3, VPS37B, CHRNA7, STK17B, ORC3, RNF180, EFNB2, ACVR1B, ABCB7, CNOT6, TM7SF3, ADAMTS6, PAK5, FBXW8, TIPARP, SOX4, ABCD3, RBFOX1, ST3GAL1, SHC3, SLC16A7, SHOC1, ROBO1, ZC2HC1A, ACBD3, SHLD2, SHISA6, VGLL4, PPIP5K2, LRRC37A3, CASK, PHYKPL, PLCL2, DPYSL3, LRRFIP1, IGF1R, RPS27, DCLK1, GRIK5, TENM1, SLC44A5, TSPAN3, BTG1, ZFAND3, DRAXIN, OSBPL8, PRKN, IMMP1L, SAMTOR, LIMA1, IGF2BP2, SAT1, CHD7, SRGAP3, WDR35, TASP1, SCN8A, CARD8, WDR25, IFI44, MGMT, FBXL7, WASHC2A, FAM110B, MAML3, ZNF532, AFAP1, TAF2, WDR27, CALR, STK39, RIT2, SAMD4A, TRPM7, VOPP1, NEK11, GRIA2, NRG1, ZNF516, CHST9, CERS5, SEPTIN3, ZNF710, CRLF3, ZNF512, RPS28
